Gene lists read by software from the paper's tables and supplementary files (Rummagene). Names were converted to human gene symbols, whatever the organism studied; row order is not kept.

Genes (10): ATM, BRCA2, CDKN2A, FANCC, KRAS, MLH1, MSH2, MSH6, PALB2, TP53
Column: main.nxml-Table_1-Gene

Paper: PMC11763847
